Paper: PMC8829140
Source: Rummagene, which extracts columns of genes from supplementary tables. Genes are given as human symbols even where the study used another organism, and not in the table's order.

Column: fonc-12-789728.nxml--Antibodies
Caption: measure outcome of the ICI therapies. Suggested parameters for this approach is presented in **Table 3**  Panel for detection of immune checkpoint proteinsCD45CD3CD28CD86CD134CD137CD152CD274CD279HLA-DR
Genes (8): CD274, CD28, CD86, CTLA4, PDCD1, PTPRC, TNFRSF4, TNFRSF9
